Gene lists read by software from the paper's tables and supplementary files (Rummagene). Names were converted to human gene symbols, whatever the organism studied; row order is not kept.

Genes (7): KDR CDKN2A FBXW7 VHL GNAS NPM1 RET
Column: main.nxml-Table_1-ABL1

Genes (5): SMAD4 FGFR1 NRAS KIT CSF1R
Column: main.nxml-Table_1-AKT1

Genes (5): HRAS CTNNB1 SMARCB1 FGFR2 PDGFRA
Column: main.nxml-Table_1-ALK

Genes (6): PTEN SRC IDH2 MLH1 ERBB2 FLT3
Column: main.nxml-Table_1-ATM

Genes (6): MPL PTPN11 GNA11 STK11 JAK2 ERBB4
Column: main.nxml-Table_1-BRAFa

Genes (5): RB1 GNAQ JAK3 EZH2 NOTCH1
Column: main.nxml-Table_1-CDH1

Paper: PMC12002959
